Source: Rummagene, which extracts columns of genes from supplementary tables. Genes are given as human symbols even where the study used another organism, and not in the table's order.

Genes (7): BANP, CA5A, CYBA, MVD, RNF166, SNAI3, VPS35
Column: fgene-07-00057.nxml--Genes
Caption: In addition, Ve!P showed that our QTL region on BTA18 contains seven genes (Table **3**)  Details about candidate genes identified in the QTL regionCA5ABANPCYBAMVDSNAI3RNF166VPS35

Paper: PMC4832587
